Paper: PMC11306136
Source: Rummagene, which extracts columns of genes from supplementary tables. Genes are given as human symbols even where the study used another organism, and not in the table's order.

Column: Table1.XLSX-Table_S1-MAPPED_GENE
Genes (36): ADAMTS7 ADGRL3 AGT ALDH2 APOB APOE APOH CCDC92 CCM2 CCT6A COL6A3 CWF19L2 CXCL8 DCLRE1B EHBP1L1 FBF1 FES FGD5 FN1 HHIPL1 LDLR LIPG LOX LPA LPL PCSK9 PDLIM5 PLCB2 PROCR SVEP1 TMOD4 TNS1 TRIM5 VPS33B ZC3HC1 ZNF77
